Paper: PMC6287900
Source: Rummagene, which extracts columns of genes from supplementary tables. Genes are given as human symbols even where the study used another organism, and not in the table's order.

Column: pone.0208297.s001.docx-6-Component
Caption: were obtained from the life table of China in 2013 (See Table A in **S1 File**)  Supporting information on the cost-effectiveness analysis of the New Rural Cooperative Medical Scheme in China.(DOCX)  Click here for additional data file
Genes (5): C2, C3, C4A, C5, C6
